Source: Rummagene, which extracts columns of genes from supplementary tables. Genes are given as human symbols even where the study used another organism, and not in the table's order.

Genes (652): ABCF1 ACIN1 ACLY ACTB ACTBL2 ACTC1 ACTG1 ACTN1 ACTN4 ACTR2 ACTR3 ACTR3B ADAR AFAP1 AHNAK AIFM1 ALDH18A1 ALYREF ANLN AP2A1 AP2A2 AP2B1 AP2M1 AP2S1 API5 APOBEC3C ARF3 ARF6 ARHGEF11 ARL6IP4 ARPC1A ARPC1B ARPC2 ARPC3 ARPC4 ARPC5 ARPC5L ARRB2 ATAD3A ATP6V1A ATP6V1B2 ATP6V1E1 ATXN2L AURKB BAIAP2 BANF1 BAZ1A BAZ1B BCLAF1 BRD2 BRIX1 BUB3 BYSL C1QBP CAD CALD1 CALM1 CAPRIN1 CAPZA1 CAPZA2 CAPZB CASK CAV1 CAV2 CAVIN1 CAVIN2 CBX1 CBX3 CBX5 CCDC50 CCDC86 CCNY CD109 CD44 CD59 CDC40 CDC42 CDC5L CDC73 CDK1 CDK11A CDK6 CDK9 CFAP20 CFL2 CGAS CIT CLIC1 CLINT1 CLTC CNOT12 CNP COLGALT1 COPA CORO1C CPSF1 CPSF3 CRTAP CSNK1A1 CSNK1G1 CSNK1G3 CSNK2A1 CSNK2A2 CSNK2B CSTF1 CSTF2 CSTF3 CTBP1 CTBP2 CTDSPL2 CTNNBL1 CTNND1 CTR9 CTSA CTTN CWC22 CWC27 DAPK3 DAZAP1 DBN1 DDB1 DDX1 DDX17 DDX18 DDX21 DDX23 DDX39A DDX39B DDX3X DDX42 DDX46 DDX47 DDX5 DDX6 DECR1 DEK DHX15 DHX30 DHX9 DKC1 DLD DLG1 DLST DNAJA2 DNAJB6 DNAJB7 DNTTIP2 DOCK7 DSG2 DST DYNLL1 DYNLL2 EBNA1BP2 EED EFHD2 EFR3A EFTUD2 EGFR EIF1AX EIF2AK2 EIF2S1 EIF2S2 EIF2S3 EIF3A EIF3C EIF3D EIF3E EIF4A1 EIF4A2 EIF4A3 EIF4G1 EIF5B EIF6 ELAVL1 EMG1 EMP3 EPB41L2 EPHA2 EPS8 ERBIN ERCC3 ERLIN2 EZR F2 F5 FARP1 FBL FLG2 FLII FLNA FLNB FLOT1 FLOT2 FMNL2 FMR1 FUS FXR1 FXR2 GAR1 GART GIPC1 GJC1 GLB1 GNA11 GNAI2 GNAI3 GNAS GNB1 GNB2 GNG12 GNG5 GOLGA7 GPC1 GPRC5A GRWD1 GSN GTF2H2 GTPBP4 H1-0 H1-2 H1-3 H1-4 H1-5 H2AC12 H2AC21 H2AC6 H2AZ1 H2BC11 H2BC12 H3C1 H4C1 HADHA HADHB HDAC1 HDAC2 HDGFL2 HEATR1 HIP1 HNRNPA0 HNRNPA1 HNRNPA2B1 HNRNPA3 HNRNPAB HNRNPC HNRNPDL HNRNPF HNRNPH1 HNRNPH2 HNRNPH3 HNRNPL HNRNPM HNRNPR HNRNPUL1 HNRNPUL2 HP1BP3 IK ILF3 IMMT IMPDH2 INF2 IQGAP1 IST1 ITPR3 ITPRID2 IWS1 KAT7 KDM2A KIAA1671 KIF14 KIF21B KIF22 KIF23 KIF2A KIF4A KIF5C KIRREL1 KPNA1 KPNA2 KPNA3 KPNA4 KPNA6 KRT12 KRT18 KRT19 KRT38 KRT6A KRT8 KRT80 LASP1 LGALS8 LIG3 LIMA1 LMNA LMNB1 LMNB2 LRRFIP1 LRWD1 LSM2 LSM6 LSM7 LSM8 LUZP1 LYAR LYN MACF1 MACROH2A1 MACROH2A2 MAGOHB MAK16 MATR3 MCM3 MCM5 MDC1 MELTF MEN1 METAP1 MFAP1 MFGE8 MISP MITD1 MKI67 MPRIP MRM3 MRTO4 MSH2 MSH3 MSN MTREX MYADM MYBBP1A MYH10 MYH9 MYL12A MYL6 MYO18A MYO1C MYO5A MYO6 MYOF NACA NAT10 NCBP1 NCBP3 NES NF2 NFYC NHEJ1 NHP2 NIP7 NMNAT1 NOC2L NOL11 NOLC1 NONO NOP2 NOP56 NOP58 NOS1AP NOSIP NPM1 NSA2 NSF NSUN2 NT5E NUFIP2 NUMA1 NUP107 NUP133 NUP155 NUP160 NUP188 NUP205 NUP214 NUP35 NUP37 NUP43 NUP54 NUP58 NUP62 NUP85 NUP88 NUP93 NUP98 NVL OGDH ORC3 ORC5 P3H1 PA2G4 PABPC1 PACSIN3 PAF1 PAK1IP1 PALM PARP1 PCBP2 PCBP3 PCID2 PCM1 PCNA PDHA1 PDS5B PES1 PFKFB3 PFKL PGAM5 PHF5A PHF6 PHLDB2 PI4KA PIK3C2A PLD2 PLEC PLOD1 PLOD3 PLRG1 PLS1 PLS3 PML PNKP PNN POLB POLDIP3 POLR1A POLR1B POLR1C POLR1F POLR2E POLR2H POTEE POTEJ PPIB PPIG PPIH PPM1B PPP1CA PPP1CB PPP1CC PPP1R12A PPP1R18 PPP1R8 PPP1R9B PPWD1 PRC1 PRKDC PRNP PRP4K PRPF19 PRPF3 PRPF38A PRPF4 PRPF40A PRPF6 PRPF8 PRPS2 PSMB1 PSMC3 PSMC4 PSMC5 PSMD13 PSMD4 PWP1 RACGAP1 RACK1 RAE1 RALY RAN RANBP2 RANGAP1 RAP2B RBBP4 RBBP7 RBM10 RBM12B RBM14 RBM15 RBM25 RBM4 RBM8A RBMX RCC1 RCC2 RDX RECQL RFC2 RFC5 RFLNB RNASEH1 RNH1 RNPS1 RP2 RPA1 RPA2 RPA3 RPL5 RPRD1B RPS17 RPS23 RPS27A RPSA RRAGC RRP1 RRP1B RRP9 RSL1D1 RSPRY1 RTCB RUVBL1 RUVBL2 SAFB SAFB2 SAP18 SARNP SART1 SCRIB SDCBP SEC13 SEH1L SERPINC1 SF1 SF3B1 SF3B4 SF3B6 SFPQ SH3BGRL3 SIPA1L3 SKP1 SLC25A6 SMARCA1 SMARCA5 SMC3 SMCHD1 SMU1 SND1 SNRNP200 SNRNP40 SNRNP70 SNRPA SNRPB SNRPB2 SNRPC SNRPD1 SNRPD3 SNRPE SNRPF SNTB2 SNU13 SPECC1 SPECC1L SPTAN1 SPTBN1 SQSTM1 SRGAP2 SRP14 SRP9 SRPK1 SRRM1 SRRM2 SRRT SRSF1 SRSF10 SRSF11 SRSF4 SRSF5 SRSF6 SRSF7 SRSF9 SSBP1 SSH2 STRAP SUMO1 SUMO2 SUPT16H SUPT5H SVIL TBL3 TCERG1 TFAM TFCP2 TFPI TFRC TGM2 THOC1 THOC2 THOC3 THOC5 THRAP3 TIAL1 TJP1 TMOD3 TMPO TOP1 TOP2A TOP2B TPR TPRN TRA2A TRA2B TRIM25 TRIM28 TRIP12 TUBB3 TWF1 TWF2 TXNDC5 TXNL1 U2AF1 U2AF2 U2SURP UACA UBE2I UBP1 UBTD1 UBTF UGGT1 UHRF1 UPF1 USP10 USP39 USP6NL USP7 UTP15 UTP25 UTP4 UTP6 VASP VCP VIM VRK1 WBP11 WDR1 WDR3 WDR36 WDR43 WDR5 WDR55 WDR75 XRCC1 XRCC5 XRCC6 XRN2 YBX3 YES1 YLPM1 YWHAB YWHAE ZC3H18 ZC3HAV1 ZDHHC5 ZFR ZNF207 ZNF326
Column: jciinsight-5-138117-s192.xlsx-Ctrl_only-Gene_name
Caption: Supplemental Table 1

Genes (38): ABCF1 ABHD11 ACACA ACAT1 ACSL1 ADI1 ADK ADNP AHCYL2 AHNAK2 AKAP17A ALDH16A1 AP4M1 APBA3 APOBEC3G ARFGEF1 ARHGAP5 ARID4B ASPH ATG2B BABAM2 BCAR3 BCLAF1 BCLAF3 BRD7 BRMS1L BRPF1 C5orf22 CALR CAPRIN1 CAV1 CCDC50 CCNK CCSER2 CCT3 CDC40 CENPB LIAT1
Column: jciinsight-5-138117-s194.docx-0-ABCD1
Caption: Supplemental Table 3

Genes (39): CKAP4 CLK2 CNOT6L COASY COPB1 CPT2 CS CSDE1 CTBP2 CTNND1 CTR9 CYB5R3 D2HGDH DCAF10 DCAF6 DDX18 DDX31 DENND5B DGKQ DHX57 DNAJC13 DPM1 DPYSL5 EBP EGFR EIF2B2 EIF2B5 EIF3F EIF4A3 EMC3 EMSY EPS8L2 ERCC3 ERLIN2 ETFDH F2R FADS1 FAR1 FBRSL1
Column: jciinsight-5-138117-s194.docx-0-CIZ1
Caption: Supplemental Table 3

Genes (39): FERMT2 FKBP10 FOSL2 FOXK2 FOXP1 FTSJ3 G3BP2 GAA GALK1 GALNS GAN GATA2 GATA4 GMDS GNAI2 GNAS GNB2 GPAT3 GPATCH2 GPBP1L1 GRN GTPBP3 GUSB H2BC11 H3C15 HAUS5 HAUS6 HDHD5 HEXB HK1 HNRNPLL HNRNPM HNRNPUL1 HRNR HSF1 HSPH1 IK ILK LOC102724023
Column: jciinsight-5-138117-s194.docx-0-FBXW11
Caption: Supplemental Table 3

Genes (39): IMMT IMP4 IMPDH2 INO80B KDM1A KIAA1958 KNOP1 KRT33A KRT6A KRT9 LANCL2 LBR LIMK1 LPP MAGOHB MAGT1 MAP2 MAP3K20 MAP4K3 MAP4K5 MAVS MBIP MBLAC2 MCCC2 MCM4 MCMBP MED1 MED16 MIPEP MLLT10 MLPH MNT MPHOSPH10 MRE11 MRGBP MRPS18B MSANTD4 MSN MYDGF
Column: jciinsight-5-138117-s194.docx-0-IMMP2L
Caption: Supplemental Table 3

Genes (38): NAA25 NAB1 NANS NARS1 NBR1 NCAPG2 NELFB NFIC NHP2 NIF3L1 NIT1 NLK NOC3L NOTCH2 NQO2 NUMA1 ODR4 OPA1 OTX1 OXA1L P4HB PAF1 PARP12 PBRM1 PDP1 PDPR PHF10 PHF21A PHKA2 PKN1 PLK2 PLPP1 PNP POC5 POLD1 POLR3D POLR3E POR
Column: jciinsight-5-138117-s194.docx-0-MYH10
Caption: Supplemental Table 3

Genes (39): PRKCSH PRSS1 PSMD12 PSMD5 PTBP3 PTGR1 PTMA PTPN2 PUM3 PUSL1 RAB32 RAB8A RAD21 RAF1 RAI1 RAVER1 RBM10 RBM12B RBM14 RCC1L RHEB RHOT2 RNF31 RPL5 RPP40 RPS6KA3 RPUSD3 RRM2 RTN4 RTTN S100A6 S100A9 SAMM50 SAP18 SEC23A SEC24B SEC63 SERPINB4 SHC1
Column: jciinsight-5-138117-s194.docx-0-PPAN
Caption: Supplemental Table 3

Genes (39): GFUS SLC25A12 SLC25A13 SLC2A1 SLC39A7 SOCS6 SON SP3 SPIN4 SQSTM1 STK38L SUPT3H SUZ12 SVIL TACO1 TADA1 TATDN2 TBL1XR1 TCF25 TCF3 TCOF1 TCP1 TENT2 TFPT THOC5 TIMM44 TJAP1 TJP1 TK2 TM9SF1 TM9SF4 TP53 TPP1 TRAF6 TRIM27 TSC1 TSN TTC17 TUBB6
Column: jciinsight-5-138117-s194.docx-0-SKIL
Caption: Supplemental Table 3

Genes (38): U2SURP UBE2I UBR2 UNG UTP6 UXT WASF1 WDR76 XRN2 YDJC YIF1A YKT6 ZBTB1 ZBTB25 ZC3H14 ZFP90 ZMYM2 ZNF146 ZNF16 ZNF189 ZNF202 ZNF205 ZNF207 ZNF235 ZNF324 ZNF362 ZNF384 ZNF391 ZNF397 ZNF398 ZNF460 ZNF496 ZNF579 ZNF668 ZNF672 ZNF768 ZNF771 ZSCAN26
Column: jciinsight-5-138117-s194.docx-0-TWISTNB
Caption: Supplemental Table 3

Genes (1679): A2M AAAS AARS1 AARS2 ABCB7 ABCD1 ABCD3 ABCE1 ABCF2 ABCF3 ABHD10 ABHD12 ACACA ACAD11 ACAT1 ACLY ACO2 ACOT1 ACOT7 ACOT8 ACOT9 ACSF2 ACSF3 ACSL3 ACSS2 ACTB ACTN1 ACTN4 ACTR2 ACTR3 ACY1 ADAM10 ADAM9 ADI1 ADISSP ADPGK ADSL AFG1L AFP AGL AGO2 AGPAT5 AGPS AHCY AHCYL2 AHNAK AHSG AIFM1 AIMP2 AK4 AKAP8 AKR7A2 ALB ALDH16A1 ALDH18A1 ALDH1A1 ALDH3A2 ALDH7A1 ALDOA ALDOC AMMECR1 AMMECR1L AMPD2 ANAPC1 ANAPC5 ANGEL2 ANK1 ANKFY1 ANKHD1 ANKRD28 ANKRD39 ANKRD50 ANKRD52 ANXA1 ANXA2 AP1G1 AP1G2 AP1M1 AP2A1 AP2A2 AP2B1 AP3D1 AP3S1 AP4M1 APAF1 APBA3 APEH APEX1 APMAP APOBEC3B APOBEC3C APOBEC3F APOBEC3G APP APTX AQR ARAF ARCN1 ARF3 ARF4 ARF5 ARF6 ARFGEF1 ARG1 ARHGAP32 ARHGAP35 ARHGDIA ARIH1 ARIH2 ARMC6 ARPC1A ARPC1B ARPC2 ARRB2 ARSD ASAP2 ASB9 ASCC3 ASMTL ASNS ASPH ATAD1 ATG2B ATG3 ATG9A ATIC ATL3 ATN1 ATP13A1 ATP1A1 ATP23 ATP2A2 ATP2B4 ATP2C1 ATP5F1A ATP5MF ATP5PB ATP6V0D1 ATP6V1H ATR ATXN10 ATXN2 ATXN2L AURKB AXIN1 AZGP1 BABAM2 BAZ1B BCAM BCAP31 BCAS3 BCKDK BCLAF3 BIRC6 BKGD BLMH BLTP3B BLVRB BMP2K BMS1 BOP1 BPHL BRAT1 BRCC3 BRD4 BRPF1 BSG BUB3 C1GALT1C1 C1orf35 C2orf69 C5orf22 CAD CAMK2D CAMK2G CAND1 CANX CAP1 CAP2 CAPG CAPN1 CAPN2 CAPNS1 CAPRIN1 CAPZA1 CAPZB CARM1 CARS2 CASK CASP14 CASP2 CASZ1 CAT CAV1 CAVIN1 CBL CBLL1 CBR1 CBS CBX3 CBX4 CCAR2 CCDC50 CCDC85C CCNL1 CCNT1 CCNT2 CCS CCT2 CCT3 CCT4 CCT6A CCT7 CCT8 CD44 CDC16 CDC20 CDC37 CDC40 CDC42 CDC45 CDIN1 CDK11A CDK12 CDK5 CDK6 CEP170 CEPT1 CFL1 CHD1 CHD2 CHD4 CHD8 CHD9 CHERP CHID1 CIAO1 CKAP4 CKAP5 CLASP1 CLCN7 CLIC1 CLIC4 CLK1 CLK2 CLK3 CLK4 CLN6 CLPTM1 CLTC CLUH CMTR2 CNDP2 CNOT1 CNOT3 CNOT6L COASY COL18A1 COL1A1 COL1A2 COLGALT1 COPA COPB1 COPB2 COPE COPG1 COPS3 COPS5 COPS6 COPZ1 COQ6 CORO1C COX15 COX4I1 COXFA4 CP CPD CPNE3 CPOX CPSF1 CPSF2 CPSF3 CPSF7 CPT1A CRAT CRNKL1 CRTC2 CRYZL1 CS CSDE1 CSE1L CSNK2A1 CSNK2B CSTA CSTB CSTF3 CTBP1 CTBP2 CTDNEP1 CTDP1 CTH CTIF CTPS1 CTPS2 CTSB CTSC CTSD CTSZ CTTN CUL1 CUL2 CUL3 CUL4A CUL4B CUL5 CUL9 CYB5R3 CYC1 CYCS CYFIP1 CYP51A1 CYRIB D2HGDH DAD1 DAGLB DAP3 DARS1 DARS2 DBR1 DCAF13 DCAF4 DCAF6 DCAF7 DCAF8 DCPH1 DCPS DCTN1 DCUN1D1 DCUN1D2 DDB1 DDB2 DDOST DDX1 DDX17 DDX19A DDX21 DDX24 DDX31 DDX39A DDX39B DDX3X DDX42 DDX47 DDX5 DDX6 DEFA1 DEGS1 DENND5B DGKQ DGKZ DHCR24 DHCR7 DHTKD1 DHX15 DHX16 DHX30 DHX36 DHX38 DHX9 DIS3 DIS3L2 DKC1 DLD DMXL2 DNAAF5 DNAJB12 DNAJB6 DNAJC13 DNMT1 DNPEP DOCK11 DOCK7 DPH1 DPH7 DPM1 DPP9 DPYSL2 DRG1 DROSHA DSC1 DSG1 DTNB DUSP11 DVL3 DYNC1H1 DYNC1I2 DYNC1LI1 DYNLL1 DYRK1A EBP ECM1 EDC4 EEF1A1 EEF1A2 EEF1B2 EEF1G EEF2 EEF2K EEFSEC EFTUD2 EGFR EIF2B2 EIF2B5 EIF2S1 EIF2S2 EIF2S3 EIF3A EIF3B EIF3C EIF3E EIF3H EIF3I EIF3L EIF3M EIF4A1 EIF4G1 EIF4G2 EIF5B EIPR1 ELAC2 ELAVL1 ELOA ELOVL1 ELOVL5 ELP1 ELP2 EMC1 EMC3 EMC8 EMD EML2 EML3 EML4 EMP3 ENO1 EOGT EPHA2 EPHX1 EPRS1 EPS15 EPS15L1 ERAL1 ERAP1 ERCC3 ERGIC2 ERGIC3 ERLEC1 ERLIN1 ERLIN2 ERMP1 ERO1A ERP44 ESD ESYT1 ESYT2 ETFDH ETHE1 ETV6 EXD2 EXOC4 EXOSC7 EXOSC8 EXOSC9 EZR F2R F5 FADS1 FAF2 FAM120A FAM120B FAM120C FAM162A FAM76B FAR1 FARS2 FARSA FARSB FASN FASTKD2 FASTKD4 FBL FBRS FBRSL1 FBXL18 FBXO11 FBXO21 FBXO30 FBXO38 FBXO7 FCSK FERMT2 FHIP2A FIP1L1 FKBP10 FKBP1A FKBP8 FLCN FLNA FLOT2 FNDC3B FNTB FOXJ2 FOXJ3 FOXP1 FTO G3BP1 G6PD GAA GALK1 GALNS GALT GANAB GAPDH GAPVD1 GART GATA2 GBE1 GBF1 GC GCLC GCN1 GDI2 GEMIN5 GEMIN8 GET4 GFPT1 GFUS GGCT GIPC1 GIT1 GIT2 GLE1 GLG1 GLI4 GLO1 GLRX3 GLS GLUD1 GMDS GMPS GNA13 GNAI2 GNAI3 GNAS GNB1 GNB2 GNE GNPDA1 GNPDA2 GNPNAT1 GOPC GOT1 GOT2 GPAT3 GPATCH8 GPBP1L1 GPHN GPI GPN1 GPRC5A GRK2 GRN GRSF1 GRWD1 GSK3A GSPT1 GSR GSTK1 GSTM3 GSTP1 GTF2H2 GTF3C4 GTPBP1 GTPBP3 GTPBP4 GUSB GYS1 GZF1 H1-2 H1-3 H2AC12 H2AZ1 H2BC11 H2BC12 H3C1 H3C15 H4C14 H6PD HACD2 HACD3 HAGH HARS1 HAT1 HAUS6 HBA1 HDAC1 HDAC2 HDAC3 HDAC6 HDHD5 HDLBP HEATR1 HELZ HELZ2 HEXB HINFP HINT1 HIP1R HK1 HK2 HLA-E HM13 HNRNPA1 HNRNPA2B1 HNRNPA3 HNRNPAB HNRNPC HNRNPD HNRNPDL HNRNPF HNRNPH1 HNRNPH3 HNRNPK HNRNPL HNRNPLL HNRNPM HNRNPU HPRT1 HPS3 HRNR HSD17B11 HSD17B12 HSP90AA1 HSP90AB1 HSPA4 HSPA5 HSPA8 HSPA9 HSPB1 HSPBP1 HSPD1 HSPH1 HTT IARS1 IARS2 IDE IDH2 IDI1 IFIT5 IFT25 IGF2BP2 IGF2BP3 IKZF2 ILF2 ILF3 IMMT IMP4 IMPDH2 INF2 INPP5A INPPL1 INTS11 INTS13 INTS14 IPO4 IPO7 IPO9 IQGAP1 IQGAP3 IQSEC1 IRF3 IRS1 ITGB1 ITGB4 ITPRID2 IVD JADE3 JMJD1C KANSL1 KARS1 KDELR1 KDM3B KEAP1 KHNYN KIF18A KIF5B KIFBP KLF16 KLHDC2 KLHDC3 KLHL11 KLHL18 KLHL22 KMT2E KPNA2 KPNA4 KPNB1 KRT1 KRT13 KRT27 KRT28 KRT33A KRT34 KRT6A KRT71 KRT77 KRT8 KRT85 KRT86 KRT9 LACTB2 LANCL1 LANCL2 LARS1 LAS1L LBR LCLAT1 LCMT2 LCN1 LDAH LDHA LGMN LIMA1 LIMD1 LIMK1 LMAN1 LMAN2 LMNA LMNB1 LONP1 LOXL2 LPCAT3 LPXN LRBA LRCH1 LRPPRC LRRC40 LRRC41 LRWD1 LSG1 LSS LTA4H LTF LUC7L2 LYST MACROH2A1 MAD2L1 MAGED1 MAGOHB MAGT1 MAIP1 MALT1 MAN2C1 MAP2K3 MAP4K2 MAP4K3 MAP4K4 MAPK6 MARCHF5 MARF1 MAT2A MAT2B MATR3 MAVS MBLAC2 MBOAT7 MCAT MCCC1 MCCC2 MCM2 MCM3 MCM6 MCM7 MCMBP MCU MDH1 MDH2 MDN1 MEAK7 MECP2 MED1 MED23 MEMO1 MEPCE METAP1 METAP1D METTL17 MFN1 MFN2 MGST1 MGST3 MIB1 MIER3 MIF MLEC MLLT10 MMS19 MNX1 MOGS MOV10 MPDU1 MPG MPST MRE11 MRPL37 MRPL4 MRPS14 MRPS2 MRPS5 MSH2 MSH6 MSMO1 MSTO1 MTCH2 MTCL1 MTF1 MTHFD1 MTMR3 MTMR6 MTX1 MVK MYADM MYBBP1A MYDGF MYG1 MYH10 MYH9 MYL6 MYO18A MYO1C MYOF NAA15 NAA40 NACC1 NADK2 NAE1 NAMPT NANS NARS1 NAT10 NBAS NBR1 NCAPH NCBP1 NCDN NCEH1 NCKAP1 NCLN NCOR2 NDC1 NDUFAF3 NDUFB3 NDUFB4 NDUFS6 NEDD8 NEK9 NEMF NFATC1 NFATC3 NFIC NFIX NFKB2 NFX1 NHLRC2 NIPSNAP2 NLE1 NLK NLN NME1 NME2 NMT1 NOB1 NOC4L NOL11 NOL6 NOL9 NOM1 NOMO3 NONO NOP56 NOP58 NOTCH2 NPEPL1 NPEPPS NPLOC4 NPM1 NQO1 NQO2 NRBP1 NRDC NSFL1C NSMAF NSUN2 NSUN5 NT5C2 NUDT19 NUDT21 NUFIP2 NUP107 NUP133 NUP155 NUP160 NUP188 NUP205 NUP210 NUP37 NUP43 NUP88 NUP93 NUP98 OAT OCRL ODR4 OGDH OGFOD1 OGT OPLAH ORC5 OSBP OSBPL11 OSBPL2 OSBPL3 OSBPL9 OTUB1 OTUD4 OTUD5 OXA1L P4HA1 P4HB PA2G4 PABPC1 PABPC4 PACSIN3 PAFAH1B1 PAFAH1B2 PAFAH1B3 PAICS PAK1IP1 PALD1 PANK4 PARP1 PARP12 PBXIP1 PC PCBD1 PCBP1 PCBP2 PCID2 PCK2 PCMT1 PCNA PCYT1A PCYT2 PDCD11 PDCD6IP PDE12 PDP1 PDPR PEBP1 PELO PEPD PES1 PEX11B PFAS PFKFB3 PFKL PFKM PFKP PFN1 PGAM1 PGAM5 PGD PGK1 PGM3 PGRMC1 PHF3 PHF6 PHGDH PHIP PHKA2 PHLDA1 PIAS1 PIK3R4 PIP PITHD1 PITPNB PITRM1 PKM PKN1 PKN2 PLAA PLBD1 PLD3 PLEC PLG PLIN3 PLK1 PLK2 PLOD1 PLOD3 PLPP1 PLPP2 PLRG1 PM20D2 PMPCA PMPCB PNP POC1A POFUT1 POGZ POLA1 POLD1 POLDIP2 POLR1A POLR1E POLR2B POLRMT PON2 POP1 POR POT1 PPA1 PPA2 PPAT PPIA PPIL4 PPIP5K2 PPM1B PPM1G PPME1 PPP1CA PPP1CC PPP1R10 PPP2CA PPP2R1A PPP3CC PPP4C PPP5C PPP6C PPP6R3 PRDX1 PRDX2 PRDX3 PRDX4 PRDX6 PREB PREP PRICKLE3 PRKAA1 PRKACA PRKCI PRKDC PRMT1 PRMT3 PRMT5 PRMT7 PRP4K PRPF19 PRPF38A PRPF4 PRPF40A PRPF8 PRPS1 PRPS2 PRSS1 PSAT1 PSEN1 PSMA1 PSMA4 PSMA6 PSMB5 PSMB6 PSMC1 PSMC2 PSMC6 PSMD1 PSMD12 PSMD13 PSMD14 PSMD2 PSMD3 PSMD4 PSMD5 PSMD6 PSMF1 PSMG1 PSMG2 PTAR1 PTBP1 PTBP3 PTDSS1 PTER PTGR1 PTMA PTPA PTPN1 PTPN11 PTPN12 PTPN14 PTPN2 PTPN23 PTPN3 PUM1 PUS1 PUSL1 PWP2 PXN PYGB PYGL PZP QSER1 QTRT1 QTRT2 RAB10 RAB11FIP5 RAB1A RAB1B RAB27B RAB2A RAB32 RAB34 RAB3GAP1 RAB3GAP2 RAB7A RAB8A RABEPK RABGGTB RAC1 RACK1 RAD23A RAD23B RAE1 RAF1 RALGAPA1 RAN RANBP10 RANBP2 RANBP9 RANGAP1 RAPGEF6 RARS1 RAVER1 RAVER2 RBBP4 RBBP7 RBM14 RBM15B RBM19 RBM27 RBM33 RBM39 RBM4 RBM7 RCC1 RCC1L RCC2 RCN1 RDH11 RECQL RECQL4 REPIN1 RER1 RERE REST RHEB RHOA RHOC RHOG RHOT2 RICTOR RIOK2 RIOX2 RIPK2 RIPK4 RLF RLIG1 RNF111 RNF181 RNF213 RNFT2 RNH1 RNPEP RPL10 RPL10A RPL12 RPL13 RPL15 RPL17 RPL18 RPL18A RPL19 RPL21 RPL22 RPL27A RPL28 RPL29 RPL3 RPL30 RPL4 RPL7 RPL7A RPL8 RPLP0 RPLP2 RPN1 RPN2 RPP40 RPS10 RPS14 RPS15A RPS16 RPS23 RPS27 RPS27A RPS3 RPS3A RPS4X RPS5 RPS6KA3 RPS6KA4 RPS7 RPS8 RPS9 RPSA RPTOR RPUSD3 RPUSD4 RRAS2 RRM2 RRP12 RRP9 RSBN1 RTCB RTN4 RTTN RUFY1 RUVBL1 RUVBL2 S100A4 S100A8 S100A9 SACM1L SAFB SAFB2 SAMHD1 SAMM50 SAR1A SARS2 SART1 SCAMP3 SCD SCRIB SDF2 SDF2L1 SDHA SEC11A SEC13 SEC14L1 SEC16A SEC22B SEC23A SEC23IP SEC24B SEC24C SEC31A SEC61A1 SEC61G SEC63 SEH1L SEMA3A SEMA6B SENP1 SENP3 SERBP1 SERPINB12 SERPINB3 SERPINB6 SERPINB8 SERPINB9 SERPINH1 SETD1B SF1 SF3A2 SF3A3 SF3B3 SF3B4 SFPQ SFXN1 SFXN4 SGSH SHC1 SHMT1 SHMT2 SIK3 SIN3A SIN3B SKP1 SLC12A2 SLC16A1 SLC16A3 SLC19A1 SLC1A5 SLC20A2 SLC25A1 SLC25A10 SLC25A11 SLC25A12 SLC25A13 SLC25A22 SLC25A3 SLC25A4 SLC25A5 SLC25A6 SLC29A1 SLC2A1 SLC30A1 SLC30A5 SLC30A7 SLC31A1 SLC35F6 SLC38A2 SLC39A10 SLC39A14 SLC39A6 SLC39A7 SLC3A2 SLC4A2 SLC4A7 SLC5A3 SLC7A5 SLK SMAD1 SMAD2 SMAD3 SMAD4 SMAD5 SMARCC1 SMARCC2 SMC4 SMG8 SMPD4 SMS SMU1 SMURF2 SND1 SNRNP200 SNRPE SOCS6 SOD1 SOS1 SOWAHC SP100 SPAG9 SPCS2 SPIN1 SPTBN1 SPTLC1 SPTLC2 SQSTM1 SRM SRP14 SRPK1 SRPRB SSR4 SSRP1 ST13 STAMBP STAT3 STIM1 STIM2 STIP1 STRADA STRAP STRN STRN4 STT3A STT3B STXBP1 STXBP3 SUMO1 SUMO2 SUN1 SUPT16H SUPV3L1 SURF4 TAB2 TAF2 TAF4 TAGLN2 TALDO1 TANGO6 TAOK1 TAOK3 TAP1 TARS1 TARS2 TBC1D15 TBC1D2 TBCD TBK1 TBL1XR1 TBL2 TBL3 TCF3 TCF7L2 TCP1 TDP1 TDP2 TECR TENT2 TENT4B TEP1 TFAP2A TFCP2 TFRC TGFB1I1 TGM2 TGM3 THNSL1 THOC2 THOC5 THOP1 THRAP3 TIA1 TIMM23 TIMM44 TIMM50 TIPRL TKT TLE1 TLE3 TM9SF1 TM9SF2 TM9SF3 TM9SF4 TMED10 TMED7 TMEM165 TMEM205 TMEM209 TMEM33 TMLHE TMPO TMSB4X TNKS TNPO1 TNPO3 TNS3 TOMM22 TONSL TOP1 TOR1AIP2 TOR2A TOR4A TP53 TP53BP1 TPI1 TPM3 TPM4 TPP1 TPP2 TRA2A TRAP1 TRAPPC10 TRIM25 TRIM27 TRIM28 TRIM41 TRIO TRIP12 TRIP13 TRIP6 TRMT1 TRMT1L TRMT61A TRRAP TSC22D1 TSLIG3A TSN TSR1 TST TTC17 TTC27 TTC38 TTC5 TTF2 TTLL12 TUBA1B TUBA1C TUBB TUBB2A TUBB2B TUBB3 TUBB4A TUBB4B TUBB6 TUBGCP5 TUBGCP6 TUFM TWF1 TWF2 TXNRD2 TYK2 TYMS TYW1 U2AF2 UAP1 UBA1 UBA3 UBA6 UBAP2 UBAP2L UBC UBE2C UBE2D3 UBE2E3 UBE2F UBE2K UBE2L3 UBE2M UBE2N UBR2 UBR4 UBXN1 UBXN7 UCHL3 UIMC1 UNK UQCR10 UQCRC1 UQCRC2 USO1 USP11 USP13 USP22 USP3 USP30 USP34 USP39 USP42 USP5 USP54 USP7 USP9X UTP18 UTP20 UTP25 UTP4 UTP6 UXT VAMP7 VARS1 VARS2 VAT1 VCL VCP VCPIP1 VDAC1 VDAC2 VDAC3 VIM VMP1 VPS11 VPS18 VPS26A VPS26B VPS29 VPS35 VPS39 WAC WAPL WARS1 WASF1 WASHC4 WDFY1 WDHD1 WDR1 WDR11 WDR12 WDR18 WDR24 WDR26 WDR3 WDR33 WDR36 WDR43 WDR59 WDR6 WDR62 WDR7 WDR75 WDR77 WDR81 WDTC1 WRNIP1 XAB2 XPNPEP1 XPNPEP3 XPO1 XPO5 XPO7 XPOT XRCC5 XRCC6 XRN1 XRN2 YARS1 YBX1 YKT6 YLPM1 YTHDC1 YWHAB YWHAE YWHAG YWHAH YWHAQ YWHAZ YY1 ZBTB43 ZC3HAV1 ZC3HAV1L ZFP90 ZFX ZKSCAN1 ZMPSTE24 ZMYND11 ZNF106 ZNF121 ZNF136 ZNF143 ZNF146 ZNF16 ZNF184 ZNF205 ZNF207 ZNF239 ZNF267 ZNF280C ZNF281 ZNF316 ZNF318 ZNF324 ZNF331 ZNF420 ZNF446 ZNF451 ZNF460 ZNF468 ZNF485 ZNF552 ZNF609 ZNF611 ZNF625 ZNF644 ZNF652 ZNF655 ZNF687 ZNF696 ZNF724 ZNF776 ZNF777 ZNF8 ZNF800 ZNF823 ZNF845 ZSCAN26 ZSWIM8 ZW10 ZYG11B
Column: jciinsight-5-138117-s196.xlsx-Total_Neddylations-Unnamed_0
Caption: Supplemental Table 5

Genes (1900): A2M A2ML1 AAAS AARS1 AASDHPPT ABCA3 ABCD3 ABCE1 ABCF1 ABCF2 ABCF3 ABHD10 ABHD17B ABRAXAS1 ACAT1 ACAT2 ACLY ACO2 ACOT1 ACOT7 ACOT9 ACP1 ACSF3 ACSL1 ACSL3 ACSL4 ACTB ACTG1 ACTN1 ACTN4 ACTR1A ACTR2 ACTR3 ADAM10 ADAM9 ADAR ADGRG6 ADH5 ADI1 ADISSP ADK ADRM1 ADSL AGO2 AGPAT5 AGPS AHCTF1 AHCY AHCYL2 AHNAK AHSA1 AHSG AIFM1 AIMP1 AIMP2 AK6 AKR7A2 ALB ALDH18A1 ALDH1A1 ALDH1A3 ALDH3A2 ALDH3B1 ALDH7A1 ALDH9A1 ALDOA ALDOC AMBRA1 AMFR AMMECR1 AMOTL2 AMPD2 ANAPC5 ANK1 ANKFY1 ANKMY2 ANKRD13A ANKRD28 ANKRD50 ANKRD52 ANLN ANTXR2 ANXA1 ANXA11 ANXA2 ANXA4 ANXA5 ANXA6 AP1G1 AP1M1 AP1S1 AP2A1 AP2A2 AP2B1 AP2S1 AP3D1 AP3S1 APEH APEX1 API5 APIP APMAP APOBEC3B APOBEC3C APP APPL1 APTX ARAF ARCN1 ARF3 ARF4 ARF5 ARF6 ARG1 ARHGAP1 ARHGAP32 ARHGDIA ARIH1 ARL13B ARL2 ARL6IP5 ARMC6 ARMC8 ARPC1B ARPC2 ARPC3 ARRDC1 ASCC3 ASMTL ASNS ASXL1 ASXL2 ATG3 ATG9A ATIC ATL2 ATL3 ATN1 ATP13A1 ATP1A1 ATP1B3 ATP2A2 ATP2B4 ATP5F1A ATP5MF ATP5PB ATP6V1A ATP6V1E1 ATP6V1H ATXN10 ATXN2 ATXN2L ATXN3 AUP1 AURKB AXL AZGP1 BABAM1 BABAM2 BAG6 BAIAP2L1 BAK1 BAX BAZ1B BCAM BCAP31 BCKDK BCL2L13 BCORL1 BEX3 BIRC2 BIRC6 BKGD BLMH BLVRA BLVRB BMERB1 BMP2K BPHL BRAP BRCC3 BRD4 BSG BTBD2 BTF3 BUB3 BZW1 BZW2 C1orf226 C1orf35 CACYBP CAD CALB2 CALCOCO2 CALR CAMK2D CAMK2G CANX CAP1 CAPG CAPN1 CAPN2 CAPNS1 CAPRIN1 CAPZA1 CAPZA2 CAPZB CARM1 CASP14 CAST CASZ1 CAT CAV1 CAVIN1 CAVIN2 CBL CBLL1 CBR1 CBS CBX1 CBX3 CBX4 CBX5 CCAR2 CCDC50 CCDC6 CCDC77 CCDC85C CCNH CCNL1 CCNT1 CCNT2 CCT2 CCT3 CCT4 CCT5 CCT6A CCT7 CCT8 CCZ1B CD320 CD44 CDC20 CDC34 CDC37 CDC42 CDC42EP1 CDC42EP3 CDC42EP4 CDC73 CDK1 CDK5 CDK6 CDYL CENPC CENPH CEP131 CEP170 CEP55 CFAP36 CFL1 CFL2 CHAF1B CHAMP1 CHCHD3 CHD1 CHD4 CHD8 CHERP CHIC2 CHLSN CHMP1A CHMP2A CHMP4A CHMP4B CHORDC1 CIZ1 CKAP4 CKAP5 CLDN1 CLIC1 CLIC4 CLINT1 CLK1 CLK4 CLTC CLUH CMAS CMIP CMPK1 CMTM6 CNBP CNDP2 CNN2 CNOT1 CNP COL18A1 COPA COPB1 COPB2 COPE COPG1 COPS3 COPS5 COPS6 COPS8 COPZ1 CORO1C COTL1 COX4I1 CPD CPNE3 CPSF1 CPSF2 CPSF3 CPSF7 CPT1A CRAT CRIM1 CRYZ CRYZL1 CS CSDE1 CSE1L CSNK1G3 CSNK2A2 CSNK2B CSTA CSTB CSTF3 CTBP1 CTBP2 CTCF CTNNA1 CTNND1 CTPS1 CTSB CTSC CTSD CTTN CUEDC2 CUL1 CUL3 CUL4A CUL4B CWF19L1 CYB5B CYB5R3 CYC1 CYCS CYFIP1 CYP51A1 CYRIB DARS1 DBN1 DBNL DCAF13 DCAF6 DCAF7 DCAF8 DCAKD DCPS DCTN1 DCTN4 DCUN1D1 DCXR DDA1 DDB1 DDB2 DDI2 DDOST DDX1 DDX17 DDX18 DDX19A DDX21 DDX24 DDX39A DDX39B DDX3X DDX42 DDX47 DDX5 DDX6 DEFA1 DEK DESI1 DFFA DGKQ DHCR24 DHCR7 DHFR DHRS1 DHTKD1 DHX15 DHX30 DHX9 DIABLO DIS3 DKC1 DLD DLG1 DLGAP4 DLGAP5 DMXL2 DNAAF5 DNAJA1 DNAJA2 DNAJB1 DNAJB12 DNAJB6 DNAJC5 DNAJC7 DNAJC9 DNM1L DNMT1 DNPEP DNTTIP1 DOCK11 DPP9 DPY30 DPYSL2 DRG1 DRG2 DSC1 DSG1 DSP DSTN DTX3L DUT DYNC1H1 DYNC1I2 DYNC1LI1 DYNC1LI2 DYNLL1 DYNLRB1 DYNLT1 DYRK1A EBNA1BP2 ECM1 EDC4 EEA1 EEF1A1 EEF1A2 EEF1B2 EEF1D EEF1E1 EEF1G EEF2 EEF2K EFHD2 EFTUD2 EGFR EIF1 EIF1AY EIF2S1 EIF2S2 EIF2S3 EIF3A EIF3B EIF3C EIF3E EIF3F EIF3G EIF3H EIF3I EIF3L EIF3M EIF4A1 EIF4A3 EIF4G1 EIF4G2 EIF4H EIF5A EIF6 EIPR1 ELAC2 ELAVL1 ELOB ELOVL5 ELP1 ELP2 ELP3 EMC1 EMC8 EMD EMG1 EML4 ENO1 EPB41 EPB41L5 EPHA2 EPHA4 EPHB4 EPN1 EPN2 EPRS1 EPS15 EPS15L1 EREG ERGIC2 ERGIC3 ERH ERLIN2 ERMP1 ERP29 ERP44 ESD ESYT1 ESYT2 ETF1 EWSR1 EXD2 EXOSC2 EXOSC7 EXOSC8 EXOSC9 EZR F2R F5 FABP5 FAF1 FAF2 FAM120A FAM120C FAM162A FAM50A FAM76B FAR1 FARS2 FARSA FARSB FASN FBL FBRS FBRSL1 FBXL20 FBXO11 FBXO21 FBXO22 FCSK FDFT1 FDPS FH FHL2 FHL3 FIS1 FKBP10 FKBP1A FKBP3 FKBP4 FKBP5 FLG FLG2 FLNA FLNB FLOT1 FLOT2 FNDC3B FNTA FNTB FOXJ3 FTH1 FTL FUBP1 FUS FXR1 G3BP1 G6PD GAA GABARAPL2 GALK1 GANAB GAPDH GART GBE1 GC GCN1 GDI1 GDI2 GEMIN5 GET3 GFPT1 GGA3 GGCT GINS4 GIPC1 GIT1 GJC1 GLE1 GLG1 GLI4 GLO1 GLOD4 GLRX3 GLS GLUD1 GLYR1 GMFB GMPS GNA11 GNA13 GNAI2 GNAI3 GNAS GNB1 GNB2 GNE GNPDA1 GNPNAT1 GOLGA7 GOLT1B GOPC GOT1 GOT2 GPAT3 GPATCH8 GPI GPRC5A GPS1 GRB2 GRHPR GRN GRSF1 GRWD1 GSDMA GSK3A GSN GSPT1 GSR GSTM1 GSTM3 GSTP1 GTF2I GTF3C4 GTPBP4 H1-10 H1-2 H1-3 H1-5 H2AC12 H2AX H2AZ1 H2BC11 H2BC12 H3C1 H3C15 H4C14 H6PD HACD3 HADHA HAGH HAL HARS1 HAT1 HAUS4 HBA1 HDAC1 HDAC2 HDAC6 HDGF HDHD5 HDLBP HELZ HERC4 HGS HIF1A HINT1 HINT3 HIP1 HK1 HLA-C HLTF HM13 HMCES HMGB1 HMGB2 HMGB3 HMMR HNRNPA0 HNRNPA1 HNRNPA2B1 HNRNPA3 HNRNPAB HNRNPC HNRNPD HNRNPDL HNRNPF HNRNPH1 HNRNPH3 HNRNPK HNRNPL HNRNPLL HNRNPM HNRNPR HNRNPU HP1BP3 HPCAL1 HPRT1 HRNR HSD17B11 HSD17B12 HSD17B4 HSF1 HSP90AA1 HSP90AB1 HSP90B1 HSPA4 HSPA5 HSPA8 HSPA9 HSPB1 HSPBP1 HSPD1 HSPG2 HSPH1 HTATIP2 HUWE1 IARS1 IARS2 IDE IDH1 IDH2 IDI1 IFIT5 IFNGR1 IGBP1 IGF2BP2 IGF2BP3 IGF2R IK IKBKG IKZF2 IL13RA1 IL27RA ILF2 ILF3 ILRUN IMMT IMP4 IMPACT IMPDH1 IMPDH2 INTS11 INTS13 INTS14 INTS7 IQGAP1 IQGAP2 IRF2BP2 IRF3 IRS1 ISY1 ITCH ITGB1 ITGB4 ITM2B ITM2C ITPA ITPRID2 ITSN1 ITSN2 JAG1 JMJD1C JUP KARS1 KCTD10 KCTD9 KDELR1 KDM1A KDM3A KHDRBS1 KHNYN KHSRP KIF23 KIF2C KIF5B KIRREL1 KLC1 KLHDC2 KLHL11 KMT2E KPLCE KPNA1 KPNA2 KPNA6 KPNB1 KPRP KRT1 KRT10 KRT14 KRT16 KRT17 KRT18 KRT19 KRT2 KRT31 KRT33A KRT33B KRT36 KRT5 KRT6A KRT6B KRT77 KRT78 KRT8 KRT80 KRT81 KRT83 KRT84 KRT86 KRT9 KTN1 LAMP2 LAMTOR1 LARP1 LARS1 LASP1 LCN1 LDAH LDHA LGALS1 LGALS8 LGMN LIG3 LIMA1 LIMD1 LMAN1 LMAN2 LMNA LMNB1 LMNB2 LONP1 LOXL2 LPXN LRCH1 LRP10 LRPPRC LRRC41 LRRC59 LRRFIP1 LSG1 LSS LTA4H LTBR LTF LUC7L2 LUC7L3 LYZ MACROD1 MACROH2A1 MACROH2A2 MAD2L1 MAGED1 MAGOHB MALT1 MAP4 MAPK1 MAPRE1 MARCKS MARCKSL1 MAT2A MAT2B MATR3 MAVS MBLAC2 MBOAT7 MCAT MCCC1 MCL1 MCM2 MCM3 MCM6 MCM7 MDH1 MDH2 ME2 MEAK7 MECP2 MEMO1 MEPCE METAP1 METAP2 MGRN1 MGST3 MIB1 MIER3 MIF MINDY1 MINDY2 MIOS MIS18A MKI67 MKLN1 MKRN1 MKRN2 MLEC MOB1B MOGS MORC3 MORF4L1 MOSPD2 MOV10 MRGBP MRI1 MRPL37 MRPS2 MSMO1 MSN MTCH2 MTF1 MTHFD1 MTPN MTX1 MUL1 MVD MVK MYADM MYBBP1A MYCBP2 MYDGF MYG1 MYH9 MYL12A MYL6 MYO6 MYOF MYSM1 N4BP1 NAA10 NAA15 NAA50 NACA NACC1 NAE1 NAMPT NAPA NARS1 NASP NAT10 NBR1 NCBP1 NCCRP1 NCEH1 NCK1 NCKAP1 NCLN NDE1 NDFIP1 NDUFA8 NDUFAF3 NDUFB3 NECTIN2 NEDD8 NEK9 NEU3 NF2 NFIX NFKB2 NFX1 NGLY1 NHERF1 NHP2 NIPSNAP2 NIT2 NLE1 NME1 NME2 NOAZFP NOL11 NOL6 NOMO3 NONO NOP58 NOSIP NPEPPS NPLOC4 NPM1 NQO1 NQO2 NR2F1 NRAS NRBP1 NSDHL NSF NSFL1C NSMCE2 NSUN2 NSUN5 NT5C2 NT5C3A NTMT1 NUCLEOLIN NUDC NUDCD2 NUDT19 NUDT21 NUDT5 NUFIP2 NUMA1 NUMB NUP107 NUP153 NUP155 NUP188 NUP210 NUP35 NUP37 NUP43 NUP50 NUP88 NUP93 NUP98 NUSAP1 OAT OCLN ODF2 OGDH OGT OLA1 OPLAH OPTN ORC5 OSBP OSBPL11 OSBPL3 OTUB1 OTUD5 OTUD6B P4HB PA2G4 PABPC1 PABPC4 PACSIN3 PAFAH1B1 PAFAH1B2 PAFAH1B3 PAICS PAK1IP1 PAK2 PANK3 PAPSS1 PARK7 PARP1 PBK PBXIP1 PC PCBP1 PCBP2 PCID2 PCK2 PCLAF PCMT1 PCNA PCNP PCYT1A PCYT2 PDAP1 PDCD11 PDCD4 PDCD5 PDCD6IP PDE12 PDIA3 PDIA5 PDIA6 PDLIM5 PDLIM7 PDP1 PDS5A PEBP1 PEPD PES1 PEX19 PFDN2 PFKFB3 PFKL PFKM PFKP PFN1 PGAM1 PGAM5 PGD PGK1 PGM1 PGM3 PGRMC1 PHAX PHB1 PHF21A PHF6 PHGDH PHLDA1 PHLDA2 PI4K2A PIBF1 PICALM PIK3R4 PIP PIP5K1A PIP5K1C PITHD1 PITPNA PITPNB PITRM1 PKM PKN1 PKN2 PKN3 PKP1 PLAA PLBD1 PLCXD1 PLD3 PLEC PLIN3 PLK1 PLK2 PLOD1 PLOD3 PLP2 PLPP1 PLPP2 PLRG1 PLS3 PM20D2 PMPCA PMPCB PNP PNPLA2 PODXL POGZ POLD3 POLDIP2 POLI POLR1F POLR2H PON2 POR PPA1 PPAT PPIA PPID PPIE PPIL4 PPM1B PPM1G PPME1 PPP1CA PPP1CC PPP1R10 PPP1R8 PPP2CA PPP2R1A PPP2R2A PPP4C PPP5C PPP6C PRDX1 PRDX2 PRDX3 PRDX4 PRDX5 PRDX6 PREB PREP PRKAA1 PRKAG1 PRKAR1A PRKCI PRKDC PRMT1 PRMT5 PRMT7 PRP4K PRPF19 PRPF38A PRPF4 PRPF40A PRPF8 PRPS1 PRPS2 PSAT1 PSIP1 PSMA1 PSMA2 PSMA4 PSMA6 PSMA7 PSMB1 PSMB2 PSMB3 PSMB4 PSMB5 PSMB6 PSMC1 PSMC2 PSMC3 PSMC4 PSMC5 PSMC6 PSMD1 PSMD10 PSMD11 PSMD12 PSMD13 PSMD14 PSMD2 PSMD3 PSMD4 PSMD5 PSMD6 PSMD7 PSMD8 PSMD9 PSME1 PSME2 PSME3 PSMF1 PSMG1 PSPC1 PTBP1 PTER PTMA PTP4A1 PTPA PTPN1 PTPN11 PTPN23 PTPRF PTRH2 PUF60 PUM1 PUS7 PXN PYGB PYGL PZP QTRT1 QTRT2 RAB10 RAB11B RAB11FIP1 RAB11FIP5 RAB14 RAB18 RAB1A RAB1B RAB21 RAB27B RAB2A RAB34 RAB35 RAB5C RAB7A RAB8A RABEPK RABGEF1 RAC1 RACGAP1 RACK1 RAD21 RAD23A RAD23B RAD50 RAE1 RALA RAN RANBP1 RANBP10 RANBP2 RANBP9 RAP1B RAP2B RARS1 RAVER1 RBBP4 RBBP7 RBCK1 RBM14 RBM15B RBM27 RBM33 RBM39 RBM4 RBM42 RBM7 RBM8A RCC1 RCC2 RCOR1 RDH11 RDX RECQL REPIN1 RER1 RERE REST RFC1 RFC2 RFC3 RFC4 RGS4 RHEB RHOA RHOC RHOD RHOF RHOG RHOT1 RHOT2 RIF1 RIOK2 RLF RNF111 RNF114 RNF149 RNF166 RNF168 RNF220 RNF31 RNF5 RNFT2 RNH1 RNPEP RO60 RP2 RPA1 RPL10 RPL10A RPL12 RPL13 RPL13A RPL15 RPL17 RPL18 RPL18A RPL19 RPL21 RPL22 RPL23 RPL24 RPL27A RPL3 RPL30 RPL35A RPL36 RPL38 RPL4 RPL5 RPL6 RPL7 RPL7A RPL8 RPLP0 RPLP2 RPN1 RPN2 RPRD1B RPS10 RPS12 RPS14 RPS15A RPS16 RPS19 RPS2 RPS20 RPS23 RPS25 RPS26 RPS27 RPS27A RPS3 RPS3A RPS4X RPS5 RPS7 RPS8 RPS9 RPSA RRAS RRAS2 RRBP1 RRM1 RRP9 RSBN1 RSF1 RTCB RTF2 RTL8C RTN3 RTN4 RTRAF RUFY1 RUSF1 RUVBL1 RUVBL2 S100A11 S100A4 S100A6 S100A8 S100A9 SAE1 SAFB SAFB2 SAMHD1 SAMM50 SAR1A SARAF SARNP SART1 SBDS SCAF11 SCAMP1 SCAMP3 SCARB1 SCCPDH SCD SCP2 SDC4 SDF2 SDF2L1 SDHA SEC11A SEC13 SEC14L1 SEC16A SEC22B SEC23A SEC23IP SEC31A SEC61A1 SEH1L SEMA3A SENP1 SERBP1 SERPINA3 SERPINB12 SERPINB3 SERPINB4 SERPINB6 SERPINB8 SERPINB9 SERPINH1 SET SF1 SF3A2 SF3B1 SF3B2 SF3B3 SF3B4 SF3B6 SFN SFPQ SFT2D2 SFXN1 SGSH SGTA SHC1 SHMT1 SHMT2 SIK3 SIN3A SIRT2 SKIC8 SKP1 SLC12A2 SLC12A9 SLC16A1 SLC16A3 SLC19A1 SLC1A5 SLC25A1 SLC25A11 SLC25A12 SLC25A13 SLC25A22 SLC25A3 SLC25A5 SLC25A6 SLC29A1 SLC2A1 SLC30A1 SLC30A5 SLC30A7 SLC38A2 SLC39A10 SLC39A14 SLC39A6 SLC39A7 SLC3A2 SLC44A1 SLC4A2 SLC4A7 SLC5A3 SLC7A5 SLK SMAD4 SMAD5 SMARCA1 SMARCA5 SMARCC1 SMARCC2 SMARCE1 SMC2 SMC3 SMC4 SMCHD1 SMG8 SMPD4 SMS SMU1 SNAP23 SNAP29 SND1 SNRNP200 SNRNP70 SNRPA SNRPB SNRPC SNRPD2 SNRPE SNRPF SNW1 SNX2 SNX3 SNX6 SOD1 SOWAHC SOX9 SP100 SPAG9 SPATS2L SPIN1 SPRR1B SPRR2E SPRTN SPRY1 SPRY2 SPRY4 SPTAN1 SPTBN1 SPTLC1 SQSTM1 SREBF1 SRI SRM SRP14 SRP54 SRP68 SRP72 SRP9 SRPRB SRSF1 SSB SSR4 SSRP1 SSU72 ST13 STAM STAM2 STAMBP STAT3 STAU1 STEEP1 STIP1 STMN1 STMN3 STRAP STRN4 STT3A STT3B STX10 STX4 STX6 STXBP3 SUGT1 SUMO1 SUMO2 SUN1 SUPT16H SURF4 SUZ12 SYAP1 SYMPK SYNCRIP SYT1 TAB2 TAF2 TAF4 TAGLN2 TALDO1 TANGO6 TARDBP TARS1 TAX1BP1 TBC1D10A TBC1D15 TBCA TBCB TBL1XR1 TBL2 TBL3 TCAF1 TCEA1 TCEAL4 TCF3 TCP1 TDP2 TECR TERF2 TERF2IP TFAP2A TFRC TGFB1I1 TGM1 TGM2 TGM3 TGOLN2 THAP4 THOC2 THOP1 THRAP3 TIA1 TIAL1 TIGAR TIMM50 TIMM8A TIPRL TKT TLE1 TLE3 TM9SF2 TM9SF4 TMED10 TMED4 TMED7 TMED9 TMEM165 TMEM192 TMEM214 TMEM33 TMEM59 TMLHE TMOD3 TMPO TMSB10 TMSB4X TMX1 TNFAIP2 TNFRSF10B TNFRSF10D TNFRSF1A TNKS TNPO1 TNS3 TOLLIP TOM1 TOM1L1 TOM1L2 TOMM22 TOMM34 TOMM40 TOMM70 TOP1 TOP2A TOR1AIP1 TOR1AIP2 TP53 TP53BP1 TPD52L2 TPI1 TPM2 TPM3 TPM4 TPR TPT1 TPX2 TRA2A TRABD TRAFD1 TRAP1 TRAPPC5 TRIM25 TRIM27 TRIM28 TRIM32 TRIO TRIP12 TRIP13 TRIP6 TRMT112 TRMT1L TRMT61A TSC22D1 TSLIG3A TSN TSNAX TTC21B TTC38 TTK TTLL12 TUBA1B TUBA1C TUBB TUBB2A TUBB2B TUBB4A TUBB4B TUFM TWF1 TWF2 TXLNA TXLNG TXN TXNDC17 TXNDC9 TXNIP TXNL1 TYMS TYSND1 U2AF2 UAP1 UBA1 UBA2 UBA3 UBA6 UBAC1 UBAP2 UBAP2L UBC UBE2A UBE2C UBE2D3 UBE2E3 UBE2G1 UBE2J1 UBE2K UBE2L3 UBE2M UBE2N UBE2S UBE2T UBE2Z UBE3A UBE4B UBFD1 UBL5 UBQLN1 UBQLN2 UBQLN4 UBXN1 UBXN2A UBXN4 UBXN7 UCHL3 UCHL5 UCK2 UFD1 UHRF1 UIMC1 UMPS UPF1 UQCR10 UQCRC1 UQCRC2 USP1 USP11 USP13 USP14 USP16 USP19 USP22 USP25 USP28 USP3 USP30 USP34 USP42 USP48 USP5 USP54 USP7 UTP18 UTP4 VAMP2 VAMP3 VAMP7 VAPB VARS1 VASP VAT1 VCL VCP VCPIP1 VDAC1 VDAC2 VDAC3 VIM VKORC1L1 VPS26A VPS29 VPS35 VPS45 VRK1 VTA1 WAC WARS1 WBP2 WDFY1 WDHD1 WDR1 WDR12 WDR18 WDR20 WDR3 WDR33 WDR43 WDR48 WDR5 WDR59 WDR6 WDR74 WDR77 WDTC1 WIZ WRNIP1 XIAP XPNPEP3 XPO1 XPO5 XPO7 XPOT XRCC4 XRCC5 XRCC6 XRN1 YARS1 YBX1 YBX3 YTHDF2 YWHAB YWHAE YWHAG YWHAH YWHAQ YWHAZ YY1 ZC3H11A ZC3H14 ZC3H15 ZC3HAV1 ZC3HC1 ZFAND2B ZFP90 ZFP91 ZFR ZFX ZFYVE16 ZKSCAN1 ZMPSTE24 ZMYND11 ZNF121 ZNF143 ZNF146 ZNF16 ZNF20 ZNF217 ZNF235 ZNF239 ZNF280C ZNF281 ZNF316 ZNF324 ZNF362 ZNF391 ZNF407 ZNF451 ZNF552 ZNF579 ZNF597 ZNF625 ZNF644 ZNF655 ZNF687 ZNF696 ZNF724 ZNF776 ZNF8 ZNF800 ZNF845 ZNF865 ZNHIT6 ZNRD2 ZNRF2 ZPR1 ZW10 ZWINT ZYG11B ZYX
Column: jciinsight-5-138117-s195.xlsx-Total_Ubiquitinylations-Unnamed_0
Caption: Supplemental Table 4

Paper: PMC7526551 (part 1 of 2)
